Paper: PMC8505970
Gene lists read by software from the paper's tables and supplementary files (Rummagene). Names were converted to human gene symbols, whatever the organism studied; row order is not kept.

Column: fmed-08-678424.nxml--Unnamed_0
Caption: were converted into “Gene Score.” The Gene Weight of each gene is shown in **Table 2**  The “Gene Weight” of top 30 DEGs in the training datasetCEMIPTREM1IL1BINHBAACOD1C10orf99IL24TFPI2CCR1CSF2RBADH1CCXCL11PI15GBP5CXCR2
Genes (15): STC1, PTGS2, MGAM, NAMPT, GLIS3, IL13RA2, WNT5A, PROK2, IL11, PDE4B, CXCL8, TNFRSF11B, IL6, TWIST1, MME

Column: fmed-08-678424.nxml--Unnamed_2
Genes (15): CSF2RB, ADH1C, IL24, GBP5, PI15, CXCL11, GPR15LG, CCR1, INHBA, TREM1, CXCR2, CEMIP, IL1B, TFPI2, ACOD1
